Gene lists read by software from the paper's tables and supplementary files (Rummagene). Names were converted to human gene symbols, whatever the organism studied; row order is not kept.

Genes (25): HTRA1, SPP1, WFIKKN2, LTF, CD84, RNASET2, FTL, HEBP1, PLA2G7, CAPN1, PVR, MERTK, TMEFF1, CSTB, CACNA2D3, AEBP1, RPS3, SPP2, SHBG, SDF4, ADA2, CHI3L1, PLD3, NUDT5, FCGR3A
Column: ADVS-12-2410056-s001.docx-0-Protein

Genes (10): CLU, DAP, H1-0, HBG1, TF, CHMP4A, GRIPAP1, FTH1, HBB, ZNF638
Column: ADVS-12-2410056-s001.docx-4-Protein

Paper: PMC11809374
